Paper: PMC4216117
Gene lists read by software from the paper's tables and supplementary files (Rummagene). Names were converted to human gene symbols, whatever the organism studied; row order is not kept.

Column: pone.0111659.s010.docx-1-1
Caption: predicted to be targeted by at least 3 of our candidate microRNAs (dataset in **Table S3**)  Candidate genes predicted to be targeted in each signalling pathway. (DOCX)  Click here for additional data file
Genes (21): PPP2CB, THBS1, CHRD, ID3, BMPR1A, ID4, SMAD1, SMAD5, SMAD4, TGFBR1, GDF6, LTBP1, SMAD9, ACVR1, SP1, SMAD2, IFNG, BMPR2, SMURF2, RPS6KB1, ACVR2A

Column: pone.0111659.s010.docx-2-1
Genes (42): MAPKAPK3, MAP3K1, MECOM, FGF1, GRB2, MAP3K10, CDC25B, MKNK2, PTPN5, MAP4K3, BDNF, FGF7, EGFR, NF1, MAP2K4, NLK, DUSP14, TAOK3, FOS, CDC42, ARRB2, MEF2C, KRAS, MAP3K14, RPS6KA5, DUSP5, PRKX, MAPK14, RAP1B, CACNB3, MAP3K12, CRKL, SOS1, RPS6KA3, CACNB2, MAP3K20, TAB2, MAP2K7, DUSP16, PDGFRA, TGFBR1, MAP3K4

Column: pone.0111659.s010.docx-3-1
Genes (14): RPS6KA3, RICTOR, RPS6KB1, PIK3R1, VEGFB, RHEB, PDPK1, TSC1, CAB39, VEGFC, HIF1A, IGF1, ULK2, ULK1

Column: pone.0111659.s010.docx-4-1
Genes (17): IFNG, SOCS4, LIFR, CCND2, PIK3R1, SPRED1, LEP, STAM2, CBL, IL10, IL6ST, GRB2, SOCS5, SOCS1, SOS1, CBLB, SPRY2

Column: pone.0111659.s010.docx-5-
Genes (25): IL10, EGFR, PDGFC, LIFR, KIT, CSF1, BMPR2, VEGFB, IL1RAP, PDGFRA, KITLG, ACVR2A, MET, BMPR1A, CXCL2, IFNG, LEP, TGFBR1, VEGFC, CSF1R, IL6ST, ACVR1, LTBR, NGFR, EDAR

Column: pone.0111659.s011.docx-0-IFN_1
Caption: and IL-8 expression (Figure 2 A–D, respectively). Datasets for each pathway are present in **Table S4**  Candidate genes predicted to be targeted in TGF-β and IFNs signalling pathway as well as IL-6 and IL-8 secretion pathways. (DOCX)  Click here for additional data file
Genes (14): IRF5, RPS6KA5, RPS6KB1, IRF2, CREB1, IFNAR2, IRF8, RPS6KA4, RAC1, STAT1, PIK3R1, SOCS1, IFNAR1, MAP3K1

Column: pone.0111659.s011.docx-1-TGF-_1
Genes (7): SMAD6, TGFBR2, SMAD3, SMAD4, SMURF2, SMAD2, TGFBR1

Column: pone.0111659.s011.docx-2-IL-6_secretion_1
Genes (12): NFKBID, SOS1, IL6ST, JAK2, IKBIP, FOS, IKBKE, RPS6KB1, NFKBIZ, CEBPB, PIK3R1, STAT1

Column: pone.0111659.s011.docx-3-IL-8_secretion_1
Genes (8): IKBKE, JAK2, NFKBID, PIK3R1, RPS6KB1, IKBIP, NFKBIZ, FOS
